Paper: PMC5080661
Gene lists read by software from the paper's tables and supplementary files (Rummagene). Names were converted to human gene symbols, whatever the organism studied; row order is not kept.

Column: v1.xml-Table_1-Gene_Name
Genes (10): CCNA1, DHCR24, EIF3F, EIF3H, EIF4A2, GTF3A, NAE1, PEA15, TARS1, TGM2
